Gene lists read by software from the paper's tables and supplementary files (Rummagene). Names were converted to human gene symbols, whatever the organism studied; row order is not kept.

Genes (16): ADGRL4, FCGR2B, FCGR3A, LEPR, MAST2, MFSD2A, MTX1, NASP, OR6P1, PHGDH, PKLR, PRDX1, SRSF4, TDRKH, ZBTB7B, ZYG11A
Column: JAH3-13-e031732-s001.pdf-2-AUNIP

Genes (16): ATP2B4, C1orf105, DARS2, DNM3, EGLN1, ESRRG, EXOC8, FLVCR1, GALNT2, KCNH1, LAMC1, NR5A2, PLEKHA6, PROX1, TRIM58, TTC13
Column: JAH3-13-e031732-s001.pdf-3-FCGR2B

Genes (8): AAK1, DYNC2LI1, EPAS1, KLHL29, MEIS1, PKDCC, PRKCE, THADA
Column: JAH3-13-e031732-s001.pdf-4-AC096559_1

Genes (14): COBLL1, EPB41L5, ERFE, FZD5, HOXD11, ING5, ITGB6, KLF7, PPARG, PSD4, RAPH1, STK36, TFCP2L1, TMEM163
Column: JAH3-13-e031732-s001.pdf-5-Unnamed_0

Genes (13): ARHGEF3, CCDC12, CTDSPL, DNAJC13, FGD5, MECOM, MITF, NT5DC2, PXK, SLC15A2, UBE2E2, ULK4, ZBTB38
Column: JAH3-13-e031732-s001.pdf-6-Unnamed_0

Genes (12): AFF1, ARHGAP10, FAM13A, FRAS1, FRYL, PDGFC, PPARGC1A, SHROOM3, SLC39A8, SMAD1, TFRC, UGT8
Column: JAH3-13-e031732-s001.pdf-7-AC090505_6

Genes (11): EXOC3, GMDS, HTR4, ITGA1, KLHL3, MEF2C, OSMR, RAI14, RGS14, SLC12A7, TNPO1
Column: JAH3-13-e031732-s001.pdf-8-EXOC3

Genes (10): CCHCR1, EDN1, GMPR, HFE, HLA-A, HLA-DRB1, NOTCH4, PNPLA1, RREB1, TRIM15
Column: JAH3-13-e031732-s001.pdf-9-GMDS

Genes (9): GSTA1, HDDC2, L3MBTL3, NCOA7, PKHD1, RSPO3, TFAP2B, TTBK1, VEGFA
Column: JAH3-13-e031732-s001.pdf-10-Unnamed_0

Genes (12): CD36, GNB2, HBS1L, HIVEP2, IKZF1, NYAP1, PDE10A, PILRB, POP7, PRKAR1B, QKI, TFR2
Column: JAH3-13-e031732-s001.pdf-11-HBS1L

Genes (14): AHCYL2, ANK1, CA8, CALD1, CDK5, EPO, NRG1, POP7, PRKAG2, PRKDC, SMARCD3, SMIM19, TMEM176B, ZC3HC1
Column: JAH3-13-e031732-s001.pdf-12-POP7

Genes (9): ACO1, B4GALT1, GADD45G, GLIS3, MLLT3, NDUFAF6, SUSD1, TRPS1, VLDLR
Column: JAH3-13-e031732-s001.pdf-13-Unnamed_0

Genes (12): ABO, AKR1C4, BEND7, BICC1, CXCL12, DOLPP1, FRMD4A, GDF2, HK1, HKDC1, SLC16A9, VAV2
Column: JAH3-13-e031732-s001.pdf-14-RP11-168K11_2_RGS3

Genes (15): AMPD3, BDNF, BMAL1, DCHS1, DENND2B, IRAG1, PDLIM1, RNLS, SBF2, SHLD2, SOX6, STIM1, TCF7L2, TH, TSPAN32
Column: JAH3-13-e031732-s001.pdf-15-C10orf11

Genes (12): ARID2, ATP5MG, CACNA1C, DCDC1, ETV6, FADS1, GPRC5A, GYS2, MAML2, SENP1, SPI1, UVRAG
Column: JAH3-13-e031732-s001.pdf-16-Unnamed_0

Genes (11): ACVRL1, C12orf43, FBRSL1, FBXO21, GLTP, OASL, POMP, R3HDM2, SH2B3, STARD13, ZNF641
Column: JAH3-13-e031732-s001.pdf-17-PFKM

Genes (17): ARHGEF40, BCL11B, EGLN3, ESR2, FMN1, FUT8, GAS6, GPATCH2L, MAP4K5, MIDEAS, NUMB, NYNRIN, RALGAPA1, RIPK3, SOS2, ZFP36L1, ZFYVE21
Column: JAH3-13-e031732-s001.pdf-18-IRS2

Genes (10): ALDH1A2, CGNL1, FEM1B, NR2E3, NRG4, RORA, SMAD6, TP53BP1, TPM1, ZNF106
Column: JAH3-13-e031732-s001.pdf-19-VPS18

Genes (16): ABCC6, AKAP13, DHX38, IGF1R, LUC7L, MGRN1, NFAT5, NHERF2, NPRL3, PSKH1, RANBP10, SALL1, TBX6, TOX3, TXNL4B, WWOX
Column: JAH3-13-e031732-s001.pdf-20-ACSBG1

Genes (16): ARHGEF15, CTU2, DLG4, DNAH2, DPEP1, DUSP14, FAM222B, MPRIP, PFAS, PIEZO1, PPP1R1B, SLC7A5, SPATA33, SPECC1, SSH2, ZBTB4
Column: JAH3-13-e031732-s001.pdf-21-Unnamed_0

Genes (15): ABCA6, BCAS3, DDX42, GIP, HLF, IMPA2, METRNL, PGS1, PTPN2, SLC14A2, SLC16A3, SPIRE1, TMC6, VMP1, WNT3
Column: JAH3-13-e031732-s001.pdf-22-SLC4A1

Genes (15): AP3D1, ARK2N, ATP8B1, CHAF1A, CTIF, FFAR2, HDGFL2, LTBP4, MIDN, NFIX, PTBP1, RPS15, SMAD7, TDRD12, TM6SF2
Column: JAH3-13-e031732-s001.pdf-23-Unnamed_0

Genes (15): ABHD12, EGLN2, EXOC3L2, FBXO46, FCGRT, HNF4A, KCNN4, MARK4, PLCG1, PPP5C, RCN3, SAE1, SMOX, TOP1, ZC3H4
Column: JAH3-13-e031732-s001.pdf-24-RAB4B-EGLN2_EGLN2

Genes (7): ERG, GATA5, HLCS, NRIP1, PCK1, RUNX1, SIM2
Column: JAH3-13-e031732-s001.pdf-25-SPO11

Genes (12): A4GALT, CBX7, FAM227A, MAFF, MTMR3, MYH9, PFKL, PNPLA3, TMPRSS6, UBE2L3, WNT7B, ZNRF3
Column: JAH3-13-e031732-s001.pdf-26-PDE9A

Genes (14): F5, FN1, GCKR, IARS2, NOD1, RP1L1, RYK, SLC25A37, STAB1, TRIB1, VANGL1, VEGFA, WDR43, WNT4
Column: JAH3-13-e031732-s001.pdf-28-Predicted_causal_gene

Genes (15): F5, FN1, GCKR, GNL3, IARS2, NOD1, RP1L1, RYK, SLC25A37, STAB1, TRIB1, VANGL1, VEGFA, WDR43, WNT4
Column: JAH3-13-e031732-s001.pdf-28-Closest_gene

Genes (18): ASGR1, AXIN1, B4GALT1, DPP8, DUOX2, EGLN3, ELL, FNBP4, FTL, FUT2, FUT6, GLP2R, HK1, MS4A7, OTOP3, SLC11A2, TH, ZNF500
Column: JAH3-13-e031732-s001.pdf-29-Predicted_causal_gene

Genes (18): ASGR1, AXIN1, B4GALT1, CGB8, DUOX2, EGLN3, ELL, FNBP4, FUT2, FUT6, GLP2R, HK1, MS4A7, OTOP3, SLC11A2, SLC24A1, TH, ZNF500
Column: JAH3-13-e031732-s001.pdf-29-Closest_gene

Genes (17): ABCA5, ABO, DUOX2, ERFE, HAMP, HFE, IKZF1, IL6R, LEPR, LRIG1, MAFB, MTMR4, MYB, RAB6B, SLC40A1, TF, TMPRSS6
Column: JAH3-13-e031732-s001.pdf-30-Predicted_causal_gene

Genes (16): ABCA5, ABO, DUOX2, ERFE, FFAR2, HBS1L, HFE, IKZF1, IL6R, LEPR, LRIG1, MAFB, RNF43, SLC40A1, TF, TMPRSS6
Column: JAH3-13-e031732-s001.pdf-30-Closest_gene

Genes (14): DUOX2, F5, HFE, HGFAC, MYB, PRRG2, RAB6B, RRBP1, SERPINA1, SLC40A1, TF, TFR2, TFRC, TMPRSS6
Column: JAH3-13-e031732-s001.pdf-31-Predicted_causal_gene

Genes (13): DUOX2, F5, HBS1L, HFE, HGFAC, PRRG2, RRBP1, SERPINA1, SLC40A1, TF, TFR2, TFRC, TMPRSS6
Column: JAH3-13-e031732-s001.pdf-31-Closest_gene

Genes (12): DUOX2, ERFE, FADS1, HAMP, HFE, MYB, NAT2, RAB6B, TF, TFR2, TFRC, TMPRSS6
Column: JAH3-13-e031732-s001.pdf-32-Predicted_causal_gene

Genes (11): DUOX2, ERFE, FADS1, FFAR2, HBS1L, HFE, NAT2, TF, TFR2, TFRC, TMPRSS6
Column: JAH3-13-e031732-s001.pdf-32-Closest_gene

Paper: PMC11010009
